Source: Rummagene, which extracts columns of genes from supplementary tables. Genes are given as human symbols even where the study used another organism, and not in the table's order.

Genes (1953): MINDY3 VDAC3 SCP2 PIP4K2B MAP3K20 METTL21A CCDC186 WDR77 SLC38A9 DALRD3 SEC31A GABBR1 MXI1 NDUFA5 ZCCHC24 RDX JUND ITPRIPL2 SNAPC3 CYBRD1 CCDC200 NPHP4 FAM219B LONP2 CD99L2 PAPOLA YIPF1 CENPC DOCK6 PPME1 PICK1 ALS2CL PIK3C3 HGSNAT HMGCL AGBL3 ZNF248 C15orf40 CCDC149 GNG10 ERMARD TBCEL GFM2 NEK3 TMEM50B FBXL4 CREBZF TIMP2 CCT6A EMILIN2 MS4A4E IL16 RAB11FIP2 ATAD5 NUDT5 RHOQ THOC1 NEXMIF DCUN1D4 RBM47 LAMP2 ANXA5 ATP8B1 PXDC1 PIGA AHI1 DDX1 COMMD2 CD46 EIF3H F13A1 RELL1 MLH3 ROR1 RAB31 RCAN1 TMBIM1 GALNT11 FPR1 RPH3AL ILK ADGRL1 GDAP1 ATG7 ECM2 MCOLN1 ACSM4 CAPNS1 NPL ZNF133 ATP1B1 RMDN1 CCDC191 SETD7 KIFAP3 PHACTR1 KCTD18 C8orf33 CBR3 FGD5 MKNK1 GOLGA2 TXNRD2 POLA1 RBMS1 BLMH ANKAR KIF13A NCF1 GMFB ENO4 FBXO4 SPICE1 RBM4B PURA ZNF621 WDR59 HCFC2 PCID2 CALU CCDC30 VEGFD WDR17 FPGT ARMC1 PLXND1 SDC2 NBPF26 GAS6 ADAM15 TATDN3 KYNU METTL4 ZSCAN26 TBCA SON SLC38A2 IRF2BP2 MOB3B SAMD4B ETV3 HMGN2 MTURN DSTN MMADHC EXT1 CCDC170 RNF150 SHE ACSL3 CTBS CROCC NRP2 SRGAP2 KPNA1 NOPCHAP1 THRA KLHL9 SLC35D4 DTWD1 PPM1L STON2 CCS SH3D19 COPS2 VPS37A TIMD4 SURF6 CLEC3B DNM3 ADGRG2 EDA EVA1C RAB5B OXA1L CLMN AP2S1 EIF2A ZNF512 MGLL EIF2B1 GNB2 GNPTG ACTR10 CCDC39 LRRC58 EEF2K TRAM2 MOGS C1orf52 VDAC2 PLEKHO2 IFT88 MSH6 EPB41L1 VEGFB DCAF12 TMX1 TULP3 DERA UQCC5 SFXN2 EFHC1 NFIX FGFR1 LENG9 POLR2A MCTP1 POMP CD209 BLOC1S6 CREM UBE2E3 CCNDBP1 MTIF3 YTHDF3 LACTB TCF7L1 DST CEMIP2 TLN1 CD28 SPDYE5 HNMT VAPA KLF9 KBTBD12 SBF2 DHX29 ALDH1A1 CD99 TBC1D23 TNS3 NAALADL2 KPNA5 CSAD HADH POLD3 MTMR2 AP4S1 ATP6V1D PPM1D TSPAN3 DIP2C PDCD7 PRKD3 KIF1B PWP1 CDC50A SLC18B1 ST7L ULK2 LINC02798 CCDC28A TACC1 UBXN1 ATXN3 MSL1 ZNF213 UCKL1 ZFP36 TRIM23 CAPZA2 TMEM94 LAMTOR1 TXNDC15 PFDN1 C4BPB RNF185 FAM227B PRMT9 SMARCAD1 TMEM220 PAX8 CEBPB RILPL1 RAB9A TRIM5 TM9SF2 YBX1 ESF1 OSGIN2 ACCS MDM2 ABHD10 JKAMP GPALPP1 PPP2R3A SRGAP2B WNT5B MRPS31 PDS5B NLN PLXNA2 ZNF410 ALG14 DISP1 PARD3B CCP110 MIB1 PTPRB NACC2 GALNS ZNF280D ERGIC2 CCDC93 HNRNPA1 MRPL3 OAZ2 CYP4V2 MTCP1 ACOT9 GMPS DET1 SNX13 CFAP97 BTBD8 COX20 ACO1 FAM204A GTF2IRD2 KDM5D TTC7A PDIA6 ACOT13 FRMD3 SOX5 RIC1 LGI2 MARCO CTTNBP2 HECTD2 RNH1 RARS1 CST3 USP36 ZNF302 WASHC4 PSMB2 KLHDC1 C2orf68 LRRFIP2 ABI2 EIF4B PTOV1 CLOCK CFTR NR3C1 CYSTM1 INSYN2A BTF3L4 CSNK1E KLF7 VAMP4 GREB1 LGMN NUP107 P4HA3 HNRNPA3 IQGAP2 NDUFB1 SLC22A23 TNFRSF21 SMAD5 ZNF397 TGFBR3 CTDSPL USP22 TXLNB FCER1G ATXN7L3B DLD IPO11 GFRA2 PARL TMTC3 GRINA ZCCHC2 PLEKHM2 MAP3K13 TMEM167A SLC71A1 RWDD3 ASAP2 POLR1C PGM2L1 CLN6 ME1 IFRD1 PLEKHG5 ALG13 IFT43 PROS1 ADAM9 CCAR2 KANK2 CARM1 CPVL PIGF TTC8 GAB1 CIAO2A NOTCH2NLC MPP1 ZNF264 PPP2CB MVB12B PER2 TMEM126B THAP6 TRPM3 LRRC4 AFF4 RBPJ ZNF529 MAT2A MRPS11 SH3PXD2B KANSL1L MS4A4A FLCN FCGRT PHKB ZC2HC1A CFAP44 IFT172 EPS15 SASH1 ZNF664 CTIF EYS GPATCH1 OSBPL10 TFPI ZFP36L1 RIPOR1 USP45 VAV2 PSMA3 SLC40A1 MITD1 CYSLTR2 PPP1R12B DYRK2 STARD8 COLEC12 PGCKA1 MPZL1 NANS RPF2 SPTLC2 FMO5 SLC25A24 PDE5A CLTA UBLCP1 DMXL2 XPA CCDC159 CD68 UFM1 TMEM242 PUS7L ASB11 PKD1L3 RCHY1 FOLR2 RAB1A ABHD16A JTB RBM12B RAP2B SESN1 RXRB ANTXR2 CACYBP TOB2 FBXO3 ATN1 ASAP1 MBD1 DMD DCUN1D5 CBX5 WBP2 MBOAT1 FCER2 ZNF736 FAM177A1 RNF13 TFG LANCL2 COMT KIZ ARNT COL10A1 CACNB2 GPATCH11 S100A10 PAIP2 PTGR1 ABLIM3 SLC51A C22orf39 TERF1 DDOST HMGXB3 COX15 PLD1 SIGLEC1 NOTCH2 CLN5 TMEM14B HMBOX1 CLIP4 NCF4 ANKRD26 H6PD TTI2 SDC3 LGALS3 PER1 TUBB ULK1 FGF13 SEC14L2 DARS2 DSCAML1 NDUFS4 INKA2 OPHN1 ARMC10 GAS7 RNF146 SCRN3 TNRC6A MYO5A HEG1 TTN ARHGAP10 RPA3 TARDBP TEX14 B3GNT2 PPP4R1 CADPS2 CPLANE1 IQSEC1 SYN3 FRMD4B PRKN KREMEN1 FAM217B RNMT MAPK10 SSC4D RCN3 IDH1 WDFY3 KLHDC2 HEXIM1 PIP5K1B PTGFRN CD4 EPAS1 ERO1B ZNF395 CRIM1 ISG20L2 SLC38A7 EIF2B4 DNAJB12 ASPH SCFD1 SLC16A4 MFSD1 PACRGL ZNF449 NUF2 ZMYM1 SKP2 CALCOCO1 NBPF1 BMS1 MKKS CYB5D2 CTNNA1 AIMP1 ARHGAP18 CACNA2D3 FSD1L KRR1 UNC50 LPAR1 SNX24 CLN8 HBP1 TMEM185A KDSR MRPL16 USP31 SLC25A46 NFE2L1 RALBP1 ACADVL BORCS7 SLC38A12 RNASEK MAST2 TOGARAM1 MAF RAB18 CDADC1 CRLS1 ZYG11B NOL3 SRSF2 STPG4 MTMR12 TMF1 PRKRA LACTB2 LEPR PNRC2 AASDH RPA2 C5orf15 FOXO3 WDR36 ABCA8 ACP5 ANK2 TMEM266 MRC1 ZMYND11 APEX1 FAM76A DRC2 SCYL3 UVSSA ING3 LEPROT TMEM50A ZBTB4 OAZ1 RNPC3 ALDH7A1 HK3 DMXL1 SERPINB8 DONSON PARG TMUB2 LRRC4C CEBPD PJA2 CHM NELFCD SUDS3 RIOK2 CBX1 ANKRD23 SEC23A MGST3 TNFRSF1A ITM2B KATNAL2 FAM216A AQP11 UNC13B ZNF585A SH3GLB1 LHFPL6 SLC66A3 KLF3 CCZ1B RMND5B IQGAP1 HTRA1 KCNIP4 ATL3 CALCRL C3orf38 SHMT1 BIRC2 CR1 TLR4 NFIA MXD4 P2RY14 NOTCH2NLA SMU1 SLC39A8 CLDN7 TMEM165 TLN2 CEP164 AFDN TPCN1 FBXL18 SREK1 FGD2 OSBPL9 BCL2L2 SIRPB2 RBSN CLEC10A PIN4 FKBP3 CD163L1 NFE2L2 STX17 OGN LAMP1 PPP4R2 NAB1 FLYWCH1 NPEPPS HS1BP3 MAMDC2 RAB32 CCDC50 SGCE IFT52 SLC12A7 APP PDGFC SLF1 ZNF451 SNRNP48 RAD23B BBS4 BEAN1 TTL BBS1 PSMB1 CRIP1 CDC37L1 FTH1 APOOL NPTN SH3BP5 COL14A1 SNRNP27 CLDND1 RASSF8 LAPTM4A ARHGEF11 DHX32 WBP11 UBE2B EIF4G3 BAIAP2L1 PDXK CMTR2 SYT1 WDR19 RAB6A ENPP2 DPY19L4 SHOC1 BBIP1 BAIAP2 DHX15 NFXL1 ADGRL3 NUDT21 ERMP1 UGP2 CALM2 RREB1 KNOP1 UFSP2 OTUD6B GDPD1 PLEKHA1 CREB1 HRH1 CAMK1 MBNL2 NUDT13 TAF1B C1QB RAB5C WBP1L AP1M1 CAPN1 ZNF587 RNF214 TOMM70 AOPEP ZC3H11A RHOBTB3 PSMA6 AMZ1 FRY DHX16 HSPD1 NOL7 EIF2S1 AKAP19 FAH SNX8 SMARCC2 TEFM PSMD11 SMG7 NPRL3 SDHAF2 CAPN7 P2RY6 MAN1A1 ME3 PSMD1 SEPTIN10 ERCC6L MRI1 CORO1C ARMC9 CLTC TUBA1C SMS ATXN2 GOLIM4 PREPL UBXN11 TGFBI TSHR FPR3 ZCCHC4 FGL2 CEP162 GOLPH3 SGMS2 PRKAR1A SH3YL1 CPNE2 PAXBP1 FBXO25 LIMCH1 CD59 PSMC1 RPS6KC1 SMNDC1 LIMD1 HIPK1 NELFA TRIM52 DARS1 RPGR SNED1 GPATCH2 TSHZ3 NPAS3 PDHX STOX2 MS4A6A PTPN18 SESTD1 SIDT2 ITGB1BP1 SLIRP SECISBP2L CPNE8 SLC9D1 HDAC7 DCBLD2 ANO6 GARNL3 EVI5 WWC2 TRAFD1 SPART KDM1A NEU3 CAPN2 NISCH DUT CARMIL1 LIMA1 SORBS3 SPDYE2 NIPAL1 PRKCI PES1 DENND5B FRS2 TOM1L2 OSBPL11 CD55 SV2B MED25 PLA2G4C ZNF383 EMC3 RMDN2 BRD8 DSC2 CYP1B1 TNKS RASGEF1C RBM17 SPRED2 MNAT1 ZNF566 RIN2 MAPK1IP1L CLIC4 CEP44 TNFSF13 TBC1D2 VEZF1 GNL3 ABL2 TIMM23 SIRT2 MYO9A OCRL POT1 RNLS SLC36A1 SUGT1 ALS2 CIZ1 RHBDL3 TLE5 CPNE3 OMG ADNP2 SH3PXD2A MAK SEPTIN11 CC2D2B RHOU TRIQK ZHX1 PPFIBP2 MARCHF6 CLCC1 FUCA2 AAMDC GTF2A2 IQCK DEDD LEO1 TCP11L2 TTC23 METTL15 BBS2 LTC4S SETD4 GNPDA1 RPE CDC42BPB SLC9A9 OSGEPL1 KLC1 KCTD12 ERGIC3 CARF TMEM150B NDUFB9 MAP3K12 BPNT2 SUMO1 OMD CREBL2 PRDM4 PLD3 APPBP2 DNAJC2 MORF4L2 DLG2 TCF4 HPF1 LTBR RWDD1 SCTR PLCL2 SIK2 FRG1 TTC28 ZCWPW2 CTSA CLIC2 DOCK7 DCUN1D3 CCDC136 EMP3 SCML1 PKD1 TBC1D14 PEBP1 ANKRA2 BLZF1 IL12RB2 TOM1L1 DNM1 SERP1 CLCN5 CLEC12A CD36 SPAG1 SERBP1 LRRC27 PLAAT3 SSB LYPLAL1 CAPS2 APIP CHUK SUN1 PSMD7 SLC25A43 METAP2 GTF2H1 CNTLN PCNP NHS UBE2D1 RHBDL2 GATM GLRX ZFP30 ATF4 COQ8B PARVB TTLL11 STRN3 COX4I1 TRIM13 STMP1 NOSIP HDGFL3 NOAZFP SIRAL2 ORC4 POR LSAMP DCTN6 PLEK FAM199X ARHGAP19 KIAA1586 FAXDC2 RBM28 VPS36 SRGAP2C ITGA9 PDE4DIP MUSK ADAMTSL4 SKIC8 CD63 SCARB2 ZNHIT6 KL ATP5MG COMMD3 GLIPR1L1 GINM1 ABCA6 MRAS BZW1 TTC21B EZH1 PSMC2 PRKAR2B MED12L DLST ZC3HC1 ZNF706 UBE2A TNFAIP2 AIMP2 CASC3 ORC5 ZBTB37 MPV17L CEP19 GPSM2 MTSS1 TPCN2 ZNF83 TTLL5 CARD6 RUFY1 MAGI3 NDUFS1 CEP57L1 NCOA4 TMEM59 GCNT1 DEPTOR WDR73 SPIRE1 TUBB6 C5AR2 GRN NR1D2 SREK1IP1 GABRB2 CSTF3 NUDT16 REC114 UBAC1 BCCIP SPDYE1 EPB41L5 ICA1L TAGLN2 DUSP16 DOK2 SUCLG1 ASCC1 ZNF528 ZNF337 CEBPZ NEO1 MED6 NUDT4 ALKBH5 NSUN7 BKGD NT5DC1 SLC25A36 RPS27L NAA35 NBN MYLIP MAGI1 OAS1 LRRC28 INTS12 ORC3 DHRS9 AP3M1 CRY2 GALK2 ACAT1 RUFY2 RNF6 HAGH SEMA6A FARP1 ATP5MC2 BMPR1A GPR137B NMNAT3 GCOM1 CBR4 XRCC6 SMARCA5 PLTP ODR4 USP54 DAPK1 SERINC5 TNS1 RNF14 STARD13 UGGT2 DYNC2I1 TLE4 AKAP6 SLC31A2 TMEM37 LRP1 FADS1 PTPN12 PLEKHG6 FBXO9 CWC25 DUSP3 AZIN1 MRPS5 LARGE1 SLCO2B1 TMEM176B SDCBP RPL7L1 DUSP1 SIN3B PMS1 AHCYL2 THAP12 SEC22B GUF1 ARHGEF10L GLUD1 FXR1 SEM1 CEMIP ETNK1 ABCD3 TRAM1 ACVR1 MRS2 NOXA1 SCML2 AUTS2 STT3B MTHFD1 DNAJC9 FCF1 PTK2 CPEB2 DYNC1I2 VIPR1 EMC1 SERINC1 TMEM192 RARRES1 TXNRD1 NIPSNAP3A SEC62 DRC8 ERAP1 IPO8 PRSS23 ESYT2 ATP13A2 EXOC5 WLS SARS1 TRAPPC11 TCAF1 GRIN2C NAV2 COPS5 ZBTB38 IARS2 C11orf65 FAM151B ALG5 ANXA1 SLC35F5 WDR26 NPHP3 EMB VSIG10 TMT1A MPHOSPH6 FUCA1 HECTD1 ANKMY2 C2 RFX2 CMTM7 LRRC40 BEST1 CPSF6 MFF FAM20B TCN2 LYRM2 SFXN5 FEM1B DCUN1D1 TMED10 CP CPT1A KIFC3 ZBTB34 CTDSP2 PLEKHA3 FAM184B MTM1 CSDE1 TDRD10 CABLES1 TXLNA MFHAS1 DCTN2 RGL1 PSD3 DRC9 TSC22D3 NFATC1 PLAA ARMCX4 IRAK1BP1 NHLRC3 CCR1 PSMA7 SRSF1 HSF4 HFE PDE4D TTYH3 ZFPM2 KCTD3 GFOD1 NR3C2 GFM1 SLC35B3 KLHL7 TSC22D2 HNRNPH3 PCDH12 NUDT9 GREB1L MYH10 NCBP1 ARHGAP6 CCNI GCLM NR1H3 CHID1 CTSC TOR1AIP2 LILRB4 TSPAN4 SNX2 NKIRAS1 NUBPL CHORDC1 THUMPD2 YBX3 SERF2 NDUFV2 SNW1 MERTK ANKRD50 STOM EIF1AX AVIL DEK KIDINS220 REPS2 DCAF16 MAFB EXT2 PTPDC1 RNF170 MS4A7 PNPLA2 NR4A2 STRAP ZKSCAN8 ZNF322 CAMSAP2 APBA1 PAPSS2 PDCD2 POLK AP3S1 EPB41L3 SEC23IP PON2 SANBR KLF4 PDLIM5 EPHX1 PRKAA1 ARCN1 COQ4 UBA1 NEK4 PPP3R1 STX2 WDR27 TCTN3 DTX4 UACA SELENOS SH2D4A JUNB AP1S2 SKIC3 MTERF1 VCP GNB1L USP46 CDC42BPA LNPK TOX4 USP8 AHCYL1 YPEL2 GTPBP8 CPM AFG3L2 DAAM1 UEVLD PRNP PRIMPOL FDFT1 PTPRM ASPN ARL6IP4 APBB2 RPP30 COPB2 CDKL3 MPPED2 PDAP1 CCDC82 TXNL1 EDDM13 SLC35D2 ZNF345 FAM20A GOLGA4 SLC25A6 FOXJ2 DPH6 SEH1L CSPP1 KLF11 SLC30A6 TFRC MAP3K8 ATP5IF1 RGL3 RASGEF1B DPYSL3 SYNC SPATA6 GNE PANK3 TFCP2L1 ZDHHC6 PCMT1 GPR34 CCDC66 KRAS PRRG1 LRIG2 ZNF565 GRAMD2B TJAP1 ZNF627 RHOBTB1 ARFIP1 ATG14 CTSZ PSMG4 NOCT FAM13A TMEM135 C1QC WASHC5 HIP1 DLEU7 TRMT10B LILRA6 CEP68 ANXA2 CCDC146 ICA1 CARD14 ASTN2 SAP30 VAMP3 ROCK2 COMMD9 VNN1 ZNF37A CD200R1 RAB28 KCTD9 TMEM230 B3GALNT2 TM2D3 EMC10 BBS9 AGFG1 ARL13B PRCP PMP22 MYO1C TBP DUSP11 RBMX RBM45 ZBTB16 RARS2 PDXDC1 ABRAXAS1 QTRT2 COPS7B CNIH3 ITGB3BP PIK3R3 EIF1 CHCT1 PTPRG NECAP2 PER3 WASL NSFL1C SPOP ARHGEF12 CCDC152 EHD4 BLVRB IPMK ST13 PLIN2 MIPEP RABGAP1 IL10RA FBXL3 FCGR2B RENBP PHF14 TBC1D16 NEK11 AHNAK NONO DAB2 CAB39L ZCWPW1 IGF1 HMOX1 MTG2 WDR49 ZNF84 ADAMTS2 ANXA4 REV1 ZNF605 SLC66A2 ETFDH FMO4 ZSWIM7 YES1 HEATR5A ANKDD1A PDE7B AMOTL1 SNX9 CAT PRUNE2 NLK WASHC2C LSM6 MUC20 CNGA1 C1D HNRNPUL1 ARHGAP8 CDKL1 SENP2 ICAM1 AVEN SLC24A4 ENY2 INSYN2B NME3 ZNF7 WDR12 ENSA C1QA MYCBP GABARAP TMED4 SRP19 LILRB5 FAM91A1 DLGAP2 GRIK1 RPS6KA2 FAT2 MCFD2 FASTKD2 TPM1 CTSO CC2D2A UCHL5 REEP5 KCNE1 CD14 REDIC1 CGGBP1 DPY19L3 SHPRH HINT1 NRROS NINJ1 SERINC3 GNG5 STXBP3 LAMA2 DNAJC10 WASHC2A RAB21 MICU3 TRMT1 HTR2B ZBTB41 POLR3F RIOK3 SCARB1 TNNI3K NEURL1 UBR3 KLF2 ZSCAN30 KLHDC3 DCAF6 DHDDS ZFY EPN2 SPATA1 TTC1 NEURL2 RRAGB HEATR3 PYROXD1 ELF2 RSPH3 OXR1 ZNF704 HDHD2 ZNF81 OCIAD1 TRMT11 LATS2 WDR83 PI4K2A FAM76B PPIL4 EIF2S2 ZNF496 NCOA1 TNFRSF25 CNNM2 HAT1 TTC19 IQCE COLGALT1 NPC2 TMBIM6 RBBP8 BNIP3L PLEKHM1 CFD ZNF532 INSL6 ZMIZ1 UBE2D3 EFCAB13 CCDC174 ZRANB2 ENOSF1 GGCX KANTR TMEM184C RIC3 TENT2 DPY19L1 MRPS21 FEZ1 SLC25A3 SIAH2 TIPARP CCDC57 SPTLC3 PIAS2 CDC14B MAP7 CCDC141 CRIPT LACC1 CHMP2B CNBP FKBP5 EIF3D KIAA0232 TRPS1 MRPL30 GLIS3 DAAM2 QDPR PLPP3 DIP2B LYVE1 CEP89 SEC24D CALML4 KHDRBS2 RIMKLB LARP4 MTFMT OSBP2 SGMS1 ZFP64 NBEAL1 BCAT1 TECR BROX LRRC37A3 POFUT3 EIF2AK4 GCFC2 SLC37A2 CTSL IQCH C11orf58 APTX GNG12 EPRS1 WWP1 ARF4 CFAP36 STK3 PDE2A PMPCB IGF1R ARL17A RNF103 CASP10 SERPINB1 FHIP2A ARHGAP5 CMPK1 ZC3H15 IFT122 RABL2B SLC38A6 ARL14EP PCMTD1 NME9 ATG12 MOSPD2 PCBP3 THRB SNTB2 MR1 CRYBG3 MLLT10 ARHGEF10 ZFAND5 PDCD1LG2 IFT74 IDI1 RBMS2 MINDY2 CREG1 SLC35A5 PEPD PIGX ARL3 DDX18 FNTB ASB8 PALS1 AZI2 NFKBIA CNEP1R1 ANXA7 PPP3CC FTL C5orf24 ATF2 ARMC2 LRRC2 NBR1 FBXL13 CRYL1 CD302 EMC2 GATAD1 MDH1 ARMCX3 SMAD4 ZBTB5 SCAMP5 MMP24 ERLEC1 C9orf72 DYNC1LI2 FXYD6 ITSN1 ZNF789 KIF27 CCDC14 CNPY2 FILIP1L MTR ZC3H14 TMA16 PEAK1 SULT1A1 MUC6 RRP15 TSLIG2 RUSC2 INSR CUL4B ZNF717 S100A4 EEA1 LFNG NREP LMNA ERLIN1 EMP1 OLFML2B EXOSC3 ARHGAP1 TIMMDC1 MATN2 SFXN3 PDCD6IP MRNIP EXOC6B UBXN2A SPATS2L NRP1 MTCH1 LRP11 EXOC1 TCP11L1 COPS6 SRP9 SCN1B CWC22 BCAP29 POMZP3 FAM177B CFAP61 SPATA7 CBX6 GTF2IRD2B MRPL19 DNAJB6 CHCHD2 SNCA WDR47 DOCK1 KLHL28 TRIM73 DDX24 SELENOP NAPB IDE JOSD1 HMGN3 SLC60A2 APH1B TRNT1 NIPSNAP3B ESD DYNC2H1 MFSD11 CEP104 SLC35F6 PFDN5 SSBP2 GASK1A RBFOX2 PNPLA8 RBIS MFN1 MRPS18C KLF10 SMIM8 CEBPZOS DNMBP PTRH2 TMEM39A ABCA1 VSIG4 CREBRF CMSS1 TSN XRRA1 TIMM44 LTBP2 REXO4 NDUFB8 SMIM14 C2CD5 ZNF24 ABCA9 ZNF189 APC DNAAF9 ELMOD2 GLIPR1 FAM217A CASP7 MS4A14 PNKD PCCB ATF7 AP2A2 ALK CEP76 SNX25 CD163 RND3 TMEM41B COG7 TICAM2 SEMA4B CCNC EIF4EBP2 PNRC1 NFAM1 SWT1 TBC1D20 AGPAT4 SLC35A1 VGLL4 SNX29 CNRIP1 CALCOCO2 PAICS ADH5 ZNF577 RNF217 CMKLR1 EIF4H CRTAP DBT MCC PPP1R15A CD164 HSPA6 IL7 PROCR SCN9A SLC26A5 MPEG1 MTX2 HIBADH DENND4C NFIC BLVRA WDFY2 ACAD11 OGDH MLKL ALDH3A2 EPS8 TRIM8 PSMG2 YTHDF1 TEC NDFIP1 ANGEL2 RO60 MCTS1 PSIP1 ATP5F1C HPN CAST PDK4 RAPH1
Column: 41467_2025_62964_MOESM10_ESM.xlsx-Macro2-gene

Genes (1336): SBNO2 HNRNPF RCOR3 RNF14 RIC1 LRRFIP2 CASP10 MPP1 CELF1 UACA PARD3B ITGB5 VAMP4 RAB21 EPS15 CLEC10A CTDSPL ZNF644 APC RCAN1 EIF4B EXT1 ERCC6L2 ANKRD10 PRMT7 TUG1 MAF TECR TLK2 AGFG1 COLGALT1 CCDC93 GALK2 IQSEC1 SLC2A9 TBC1D14 ACOT9 DMXL2 SNX19 ADAM9 SCARB2 RNPEP PDK3 TACC1 MTR RGL2 NBR1 LDLRAD4 HCLS1 CCDC170 MSANTD2 UBE2G2 HEATR5A SIK2 ZNF316 MS4A6A ZDHHC7 MYO5A VAV2 SESTD1 NISCH MCC STON2 MRC1 SLC15A2 SLC9A9 STARD13 ROR1 PROS1 NAV2 PLEKHG5 PRKN RAB31 GLUL PLA2G15 TMEM236 SORBS3 PLXND1 SAP30BP DERA MGAT5 IDH1 AVIL POLR1A STX2 FAM149B1 CAPN3 WDR26 CD163L1 SH3YL1 MLEC PCMTD1 CD46 TBCK RNF20 CDC42BPB ZCCHC2 ASAP1 BCAT1 SERPINB1 DHX9 PLB1 ARL13B TBC1D10A ANXA4 DNAJC13 EMB SLC37A2 ZNF84 DCP1A CD99 METTL15 ARID3A ITGA9 SGPL1 BDP1 HDHD2 SPIN1 GPR137B SON TNKS2 WDFY3 SLX4IP VSIG4 STXBP3 C9orf85 PLD3 VPS26A ABCA1 PTPN12 MED13L RELL1 CAPRIN2 LY96 GRAMD1A CNGA1 EPB41L3 DTNA DNAJC5 MAFG CTSA CALCOCO2 NBPF14 RUFY1 WDR49 OSBPL11 ARHGEF11 SPTLC2 KATNAL2 TDRD10 SENP6 EXOC5 SREK1 JAK2 APP CARM1 FGF13 RAB10 SLC41A2 GNA13 ATRN SNX4 RASGEF1B SLC49A4 PSMD1 CTSL ADIPOR1 DHRS3 GOLIM4 THAP12 GOLGB1 LILRA6 DAAM1 GNPDA1 SESN1 SIGLEC11 NEU3 RAB2A GNG10 NCF4 ABL2 MMP24OS LRP1 IRAK1 SRRM1 SUN1 BAZ2A C1QA VPS13D PPP2CB XPO7 TSHZ3 CCDC149 CDK5RAP2 RNF121 IFT52 CREG1 IL12RB2 PPARA RAB1A LTBR ANO6 ARHGAP8 CENPP SDC2 QKI DMXL1 NCOA1 RERE KIF1B IL10RA RBPJ EIF4A2 STARD8 BCAR3 SREBF1 KCNMB4 DYSF HIBADH STX5 ZNF746 NPTN SMPD4 SPAG9 ZMIZ1 ATXN2 MBOAT1 ASAP2 PLXDC1 PPFIBP2 MAN1A1 TMEM14B RHOBTB3 SPEN STK25 FGD4 PRLR ALG8 BLVRB LRRC2 UBAC1 SPIDR PPME1 HK3 ZBTB1 LMBR1L USP36 MCOLN1 SP1 PDE4DIP ARMC2 DDX42 ZNF638 POFUT3 CAPZA2 KLHL7 MFF MAGI1 TARDBP CRYL1 IDE GANC LPAR1 GAS7 GPI CLCN5 PES1 PER1 MS4A14 WDR36 AMDHD2 PLXNA2 KCNMA1 MCM3AP FAM193B SLC12A7 SHLD2 IFFO1 RIMKLB CCDC82 APBA1 FPGT PSD3 TTC23 SHE ZC3H6 AKAP8 NINJ1 MAST2 CHSY1 NACC2 ATP11C TPCN1 USP32 DCTN4 MAPKBP1 PDGFC KLHL24 PNPLA7 PTAR1 NSUN7 CABLES1 PLEKHO2 NMNAT3 SPATA7 PCBP2 PTEN GOSR1 USF2 CMTM7 KHDRBS2 SGMS1 SNX2 PDCD1LG2 BBS2 P4HA1 LILRB4 LAMP1 RAPH1 ZNF621 CLIC2 KLF7 ST7L RABGAP1 PPP3R1 COPA TTC28 CALU KCNE1 ZNF326 STK3 GIMAP8 ZSWIM8 TNFRSF1A YTHDF2 ANK2 PHKB PDPR WWP1 ECPAS MBTPS1 CCDC30 AFF3 SLC4A1AP ADAP2 CTTNBP2 EPHX1 MYLIP PAXBP1 THEMIS2 TPCN2 HAT1 MUC6 CPED1 COPZ1 PACRGL PTPN9 VAV3 CPM NEDD4L RPF2 RBMS1 C3orf38 TXNRD2 SMIM3 LMBRD2 PABPN1 UBE2V2 RPS6KC1 CLIP4 SMS PPFIA1 ZBTB4 SYNJ1 TPP2 JAK1 KIFC3 SERPINB6 HCFC2 AKAP8L HNMT TECPR1 NOSIP PPM1F CALM2 EPB41L1 KBTBD12 EXOC6B RUBCN WWC2 OPHN1 ROCK1 RREB1 ATF7 ZNF189 SLC66A2 HIPK1 ANTXR2 CPNE2 MTSS1 CCDC14 NUP160 KLC1 FBXL4 NUP133 MOSMO FAM13A NPHP4 PARL SNX8 MED25 ABHD18 FAM20A CHM RTF1 CRLS1 NSRP1 ATP8B4 NR3C2 DAPK1 TENT2 AEBP2 TMEM117 SYT1 SAMD4B TRPS1 CLDN7 ZNF248 NFATC1 TMBIM1 OXR1 SIGLEC1 PPA2 PAN2 SCYL2 VAPB MAP7 TBC1D4 ZDHHC21 GTF2H1 KHDRBS1 TMEM175 NOTCH2NLC OSBPL9 GIMAP5 IFT74 TLE4 PPP1R12B MPEG1 RUFY3 LRRC41 TXNRD1 SELENOP AKAP10 ZFP36 IPMK PRKAR1A RALGAPB HDX UBAP1 INTS10 CGAS TMEM135 MVB12B GARNL3 LRRC25 SLC43A2 WDR59 ADAM15 CTIF DIP2C THRB ADAMTSL4 FPR3 ZNF395 ARNT WDR91 DEF8 KIDINS220 CREM RAD17 PI4KB PLA2G4C SNX6 TMEM220 ZCWPW2 STAT3 BCL3 PDK4 LINC02798 WBP2 GLIS3 NFIC ADH5 AP2S1 AGPAT4 MTHFR CYBRD1 NUP85 ZNF496 WASF2 ZNF627 ATL2 CRYBG3 ABCA9 ZZZ3 LRRC28 MARCO HUWE1 C2CD2 FCHSD2 C2CD5 ZMYND11 SEC63 C9orf72 ZNF37A BRD8 INTS3 ZNF706 SOCS7 COG7 TBC1D2 AKAP7 GTF2F2 SOX5 TRIOBP TNFAIP2 TGFBI P2RY14 PIKFYVE PXN TGFBRAP1 NR1D2 DRAM2 EPC2 NFE2L2 SASH1 WBP1L RHOU MUC20 KRAS DOCK7 CPNE8 ZCCHC24 PLPP3 AUH FRS2 MX1 BRD1 NRP2 BLVRA BBS9 GATAD1 SH3BP2 PRKAR2B SPECC1L SMAD4 YEATS2 SYNJ2BP DAAM2 PTPRM USP40 CASC3 IQGAP2 SMAD5 PDXK ATF6 LARP4 EIF4G2 SRSF11 UBXN2A GAB1 CD163 MAP3K11 IQSEC2 CDV3 CALML4 SLC30A7 KLHDC10 EXT2 MS4A4E TFG ESR1 HERPUD2 FLCN CFAP44 GNPAT KLHL9 SCN1B TIMP2 CAMSAP2 MAP1LC3B GAS2L3 SNX29 NHS EVI5 RBM26 SREBF2 UBE3A YPEL2 ZYG11B ZNF438 CYP1B1 USP31 PPP4R1 ENPP2 HMOX1 PEAK1 PHF3 LARGE1 SLC18B1 SH3RF1 GDPD1 NARS2 DST ACAD10 ARHGAP10 GABRB2 SLC35D2 SIRAL1 GOPC FKBP15 SMIM35 GSTCD F13A1 ARHGEF40 ZEB2 ATL3 RNF150 GBGT1 PLAGL1 MICU1 POLD3 THRAP3 G3BP1 AFF4 RENBP ST7 SIN3B PHF20L1 THOC1 DHX32 CSDE1 CMKLR1 MTA1 SLC36A1 PMP22 ZNF518A TUBA1C PLEKHM2 FCHO2 SEC31A ARAP2 EIF2AK2 TFRC ARHGEF12 POLA1 KIAA0586 ABCD3 C4BPB IL7 NRDC EMILIN2 CSF1R ZNF564 DICER1 ZDHHC6 WASHC2C ICA1 SPI1 C1QC NOAZFP FGFR1 MCTP1 FNIP1 NUBPL OLFML2B DNAJC7 CEBPB LACC1 TRMT11 KYNU HIP1 ASTN2 ITSN1 SH3PXD2B SIPA1L2 ADAMTS2 RNF145 DISP1 IFI44 CEBPD ASPH TRAP1 CARD6 TMEM144 NPAS3 DNMBP LPP MLLT10 ENTR1 HS1BP3 SIAH1 DCAF6 DTD1 PTPRG PMS1 FES TATDN3 CTSZ PDE7B WASHC4 SARNP ARF1 CLK1 RILPL1 CRY2 GNPTG ARFIP1 AUTS2 ALDH1A1 ACCS TPM1 VCP ITPA TMBIM4 VPS53 CLMN CRAMP1 CLN6 DNAJC16 TMEM273 YY1 SCML2 PTGR1 CEMIP2 UCHL5 ZBTB16 CDK5RAP3 NDUFS4 FCGR2B GAPVD1 RND3 PIAS2 USP9X PLEKHA1 SPRED2 LIMD1 C1QB MNAT1 PML DCUN1D4 BNIP2 MED13 SRGAP2C DYNC1LI2 SDCBP GABBR1 EPN1 ABCC5 ANKFY1 FGD2 EXD3 NEK3 VPS35L ARHGAP6 B4GALT1 VEZF1 DPY19L3 EIF2AK4 FOXO3 MIPEP SLC38A6 HDLBP CEP162 CD55 FEZ2 RNF217 PDCD6IP STOM ABLIM3 FAM91A1 VPS26C ARMCX4 EIF4G3 RBMS2 FUCA1 NT5DC1 RPS6KA2 MFSD1 ANXA2 CTBS RYR1 TRPV4 NLN ZNF117 SMIM14 METTL22 LOXL3 SH3BGRL WSB1 TNFRSF21 TCF4 SCML1 TLR4 ULK2 FMN1 MAN1C1 PNKD MTMR6 TBC1D16 SMARCC2 LAP3 CCDC141 SCAMP5 RAB20 BTF3L4 CNBP ITPR2 FIG4 RIGI SNX3 SNX24 YPEL5 FAM219A RAD54L2 RRBP1 SLC25A43 GPBP1L1 RBSN SNX9 PPM1L ABHD3 PER3 SFXN2 RCL1 UNK TMEM176B NEURL2 LHFPL6 KANTR UBE4B STAM2 PHYKPL SAMD4A DSC2 BNIP3L NOL3 RXRA INO80D FARP1 MAMDC2 KIAA0232 CD33 DCAF12 ZNF133 PIP5K1C ARSB METRNL PACS2 DOK3 SPART USP22 GDAP2 PRDM10 PEPD C5AR2 AGAP3 ANXA5 SLC40A1 TBC1D15 OAS1 ARPC5 KLF2 CPLANE1 CD4 APOL2 DNAAF9 CLTA PXDC1 KDM1B COLEC12 ATP6V1C1 SDC3 SPG21 PAPSS2 RANBP2 EPS8 ZNF280D ZC3H7A IFT88 TNS3 STAB1 TTYH3 PTGR3 OCRL ICE1 PPIG FARP2 NRP1 NASP FMO4 EFR3A ENOX2 IFT54 RAB6A HFE CTBP1 NUMA1 SMIM8 PLEK ATXN10 MPV17 CYBB EPN2 ARHGAP5 RNF114 KAT8 LIMCH1 SEPTIN11 ROCK2 DAB2 MAP3K8 DUSP3 NFIA FCGRT DUSP22 ADGRL3 NIPAL2 ATP1B1 RNF144B LGI2 VAPA HAUS3 STRN3 N4BP2L1 LATS1 KIAA0753 DEPTOR SMU1 RNF185 WASL GASK1B GFM1 SDHD HEG1 UBR3 NAB1 TMEM37 SS18 SNRNP70 THUMPD2 GCNT1 CSGALNACT1 PITPNA ABL1 TMOD3 NBPF1 SLC22A23 METTL17 WDR75 SIRPB2 EXOC1 CUEDC1 TPP1 TTL NAPB COMT TTLL3 NECAP2 CNRIP1 SUFU TNFRSF25 PLEKHG3 SKP2 ATF2 HGSNAT ZC3H7B ARHGAP12 CPEB2 UBE2D1 ACAD11 EAPP ZNF445 FEM1B SLC25A24 CCDC66 NDUFS1 NOL8 MOSPD2 RBM45 MAFB SERTAD2 CASP8AP2 ATG7 UVSSA TTN EEF2K RHOA PON2 U2SURP ELF2 TRIM14 DCAF8 SCP2 FHIT GIGYF2 C2 DIP2B ANKH BCLAF1 EMP1 GSAP AP2A2 NBPF10 CACNA2D3 PDE4B PDE4D SLC38A7 PLD1 ANKRD26 CXCL12 ABCC1 ZNF580 AP3D1 MPPED2 DENND5B DPH6 EEA1 TNS1 KLF3 SLC39A8 GASK1A AFF1 FRMD3 HEATR3 NECTIN2 TSPAN4 DOCK1 RHOQ SHMT1 CBX1 ETNK1 CCDC50 SH3PXD2A LYPLAL1 PARVB SANBR SLC45A4 LGMN DOK2 ENOSF1 IQCK RIN2 FBXW2 ZFX CHID1 SNX18 MERTK FOLR2 ABCA6 CLIP1 DUSP18 LILRB5 BMPR2 TNKS JDP2 CTNNA1 SPRED1 MOB3B PBRM1 MS4A7 SLF2 TPD52L2 SSBP2 XRN2 HRH1 BLZF1 TMEM106A KLF4 CLTC GRK3 VIRMA ZKSCAN1 DTNB UBN2 REST ZFP36L1 GOSR2 PNPLA6 BTBD2 GOLPH3 KLHDC1 MAP4 TSC22D3 NLK TAOK1 TMEM165 ICAM1 POGZ AHNAK CPEB4 ZYX FLYWCH1 EEPD1 ZNF532 PCMTD2 CTDSP2 VPS54 PCGF5 SRRM2 WDFY2 UNC13B CTSB ACSL3 REV1 SEC24D CNTLN RPH3AL SCN9A RBM17 SLCO2B1 SETD7 PRNP MYO7A RAB9A COG3 DHX57 NEK4 VCPIP1 ME1 PNISR DENND4B MIGA1 IQGAP1 CSAD DHDDS BAZ1B FCGR2A CAPN7 SMC5 CTSC PGD ZFHX3 DIS3L PTPN18 TEC MFHAS1 CHTOP RAB11FIP2 ATP6V1E1 ALG14 GAS6 NCEH1 B3GNT2 CD209 EIF3D FAM168B VPS36 MED4 APTX WTAP PPM1A WLS PDLIM5 ARFGAP2 LYVE1 STRN4 ATG2B IGF1 IL6R ANKS1A FGD6 GOLGA4 TBC1D12 UTP18 TENT4A UGGT2 SNTB2 YTHDF1 TET3 TOGARAM1 TTYH2 CALCOCO1 PLTP NT5C2 CASP7 WDR19 ARHGEF10L P2RY6 DAZAP1 KIF13A SPATA6 PPP1R21 HSD17B4 BRI3 ATP6V0A1 ASCC1 SPIRE1 CDC42BPA EDA MAPK8 VGLL4 NOTCH2 LATS2 UBE2E3 APPBP2 RNF146 HMBOX1 SREK1IP1 HNRNPUL2 KLHL18 RAP2B NCOR2 CR1 NBEAL1 ZC3H11A NAALADL2 SNX13 ZFYVE26 SDAD1 SRGAP2 MKNK1 PDCD6 SLC38A12 RNF135 ATP13A2 FKBP5 NOTCH2NLA GABPB2 PHACTR1 AMD1 GNG2 CPQ INSR WDR41 DGUOK PPCDC STX4 IFI44L PPM1D SBF2 TERF2 NR3C1 COPB2 XXYLT1 TMEM63B YTHDC2 PTK2 POU2F1 NDFIP1 LRRC58 RHOBTB1 RCN3 NSFL1C TRIP11 MAML1 NSUN4 ERI3 SV2B CD36 ZNF782 RBM47 HECTD4 DENND4C TENT5A PCTP TBCA THRA ZSWIM6 ACSS2 IPO8 ANKLE2 RAB39A PLSCR1 GREB1 NPL NPLOC4 STX12 CYP20A1 MGLL DNM1 RTCA NPHP3 PI4KA LTBP2 NHLRC2 ACADVL EHD4 TMCC1 RB1CC1 NQO2 CD200R1 ARHGAP18 NCF1 MS4A4A BRD4 WASHC2A HECTD2 GFRA2 SPOP CUL4B STAT2 RUFY2 BAZ2B OSBP2 RGL1 NRROS ALG13 TTLL5 SWT1 RSPRY1 SCARB1 TRAM2 TNRC18 PRKACA PFDN5 HPN PLEC SMAP2 GPATCH2 CEPT1 PID1 SPTLC3 SPATS2L LARP7 ICE2 ZMYM4 FAXDC2 RGL3 UGP2 TPR CRTAP ENTPD6 RNLS FRMD4B
Column: 41467_2025_62964_MOESM10_ESM.xlsx-Macro3-gene

Genes (1231): MARCHF7 ANGPT2 EPN2 CEPT1 CD59 ADAP2 CAPN7 CCDC97 FDFT1 FBXL13 NUCKS1 AP1B1 MARCHF6 ARPC5 TFEC MTMR2 YTHDC2 BBS4 SLC47A1 RHOBTB3 SKIC3 NUP88 AMD1 ZNF224 SEC23A MOGS PDK3 HECTD2 KLF3 CARMIL1 GPM6B KIF16B RARS2 CHSY1 GAS6 DCAF6 ANKRD23 VDAC2 MGAT5 FEZ2 STXBP3 SMIM35 NISCH ITPRIPL2 MPPED2 RALBP1 MIB1 MS4A4E CCNH PDGFC MAFB FPR3 DNAAF9 CFAP97 SLC38A2 ZNF81 MAK SRGAP3 ORC4 LAMP2 SLC38A6 CPSF6 SSBP2 EXOC5 DEXI COX20 PAX8 SLC25A3 HLA-DRB1 REEP3 KCTD3 GSTCD UBE2B ARMCX4 IPO8 FGD2 PSMB7 IGF1 NMD3 TRIM5 VPS4B SEC14L2 CC2D2B RBM45 ASTN2 JUNB CLEC7A PTS ZNF397 DLG2 TENT2 GPR183 CCDC146 TSPAN3 DTNA TPST1 TM7SF3 PPP2CB HDGFL3 AZI2 UBAP2L CRIM1 GCA SMARCA5 SPRED1 TCOF1 LYPLAL1 ZFYVE16 PIGF GIMAP1 HERPUD1 H3-3A DEAF1 QSER1 FPR1 TNFRSF25 SPART FXR1 NOAZFP ZKSCAN1 ZNF326 PFDN5 KLHDC3 NR2C1 SSB SPSB3 PPIL4 ERGIC2 CD302 C1QA OCRL GPATCH2 EMP1 SH3PXD2B SLC46A3 ABCA8 CC2D2A OCIAD1 NABP1 ULK2 UBXN1 PRP4K CTTNBP2 PHKB ARRDC3 KDM1A KLF9 SLC25A46 WASHC3 ANAPC10 SH3BP5 AGFG1 MMADHC AGBL3 HBP1 HOOK2 GPSM2 SEPTIN11 ZNF532 NRROS EIF1AX UTP20 P2RY14 ATG5 DAAM2 CAPZA2 FOXP2 ZBTB4 MTHFD2L MUC6 NKIRAS1 ARL17A SNX9 STX2 DDX27 GALNT11 ZDHHC17 AASDH HADH NINJ1 UGP2 HSDL2 GOLIM4 NIPAL1 SHOC1 LGMN SLC15A2 DIP2B DNAJC10 KTN1 DENND5B EBI3 ARHGEF11 SLC18B1 FADS1 PDK4 FOXRED1 CYBRD1 CALCOCO1 CD163L1 ASXL1 HLA-DQA1 NEK9 HDAC2 SIAH1 FMO4 LRPPRC RELL1 WDR77 EDDM13 ATG14 NBN MRPL45 ATP8B1 ASPN RECQL RPH3AL FOLR2 ATP5F1C NCOA1 MAP3K4 SNF8 ZNF84 IL7 TBCEL JKAMP SH3PXD2A NR6A1 ICA1L SLC49A4 PLD1 MS4A6A PLAGL1 EPB41L1 HSPBAP1 CR1 EEF1AKMT2 WDPCP ANXA5 YME1L1 MCC SUCLA2 MRPS5 RB1 ATAD5 ANKDD1A FCHO2 UPF3A TFG SAMD4A CTPS2 NOPCHAP1 AP2A2 ZNF451 MAX STARD13 CLTA YWHAE MXI1 DDX24 FCGR2B RHD LATS2 PACRGL CCDC18 PLEKHA1 CABLES1 CD86 CNRIP1 CTNNB1 HMGN3 CLEC10A MRPL16 SGCE VCPIP1 FUCA1 SRP54 HNRNPA2B1 CLIC2 NANS SYT1 PSIP1 SLC22A23 HLA-DPA1 CD4 RAB9A PABPN1 SSC4D CTSL TTC8 PDLIM5 GPR34 LENG9 VAPA DAB2 ELAVL1 KDM7A MVB12B CCDC149 CAB39L GARNL3 RND3 KLHDC1 CD99 ACAD10 NUDT5 TDRD10 THAP6 MTUS1 NCBP1 KLHL18 MRC1 TSPAN15 FAM177B PCBP2 QKI CNTLN PDZD2 ZC3H11A STK3 ZNF493 TBC1D23 KCTD12 SHE PKD2L2 GLIS3 FES PNN BTG2 RFX1 ABCA9 NLK NOTCH2NLC JTB SLC2A13 SESN1 CAMK1 IL1RAPL1 FAN1 C9orf72 MFSD1 EPHX1 PER1 IL12RB2 UGGT2 HLA-DQB1 CEBPD RNMT CD164 PDE4D SQSTM1 PLEKHM2 HNRNPA3 SEPTIN10 PROCR OTULINL ZMAT1 SOX5 TSHZ3 ARHGAP18 GLIPR1 ZNRF2 ZNF621 SPATA1 GRIK1 MAP3K12 GRINA NEK11 ARHGAP32 PLD3 RNF6 SCML2 STON2 TSHR MAPK10 GTF2B OSBPL11 SPRED2 CDC42BPA SIK2 CCSAP YTHDF3 CLN8 ACACA ARL14EP TRMT1 INTS12 DTWD1 RAPH1 PLEKHG5 FAM184B C1QB PTPN12 TBC1D8 CALM2 FNTB EEA1 SMG7 RIMKLB IL10RA CAPS2 PSMG4 RPS27L CPM PEAK1 FGF13 PLA2G4C C5AR2 KDM4A GNPDA1 LMNA SEC22B PRKAR1A ATP6V1D ROR1 DHX29 PMPCB VPS36 GRAMD2B BCAR3 H3-3B CLK1 ZKSCAN8 NR3C2 OXR1 P2RY13 SAT1 TMEM220 APBB2 NAIP PDE4DIP FBXL18 NPC2 EPB41L3 FMN1 MAN1A1 TLR4 ECM2 PAQR3 DUSP16 TMEM168 MCTP1 GTF2I GLIPR1L1 STAM LANCL2 NLRP3 RAP2B SLC60A2 C2CD5 COL10A1 PLTP REV3L NCOA4 EXOSC7 ZNF644 CD99L2 DPH6 LYVE1 NUP160 TRIM23 KLHL28 RNF14 C12orf76 ROCK2 SLC26A5 GCFC2 TSC22D2 ATP6V0A1 RIGI NEURL1 DRC2 OS9 CNBP SSBP1 VGLL4 APC SPIRE1 PDIA6 MGST2 WASHC4 ACO1 SENP2 ZNF37A ZNF736 PDE4B FNBP1L EIF2S3 TOP1 TMEM176B PLXND1 CD68 EPS8 ZNF654 P4HA1 TMEM14B SPTLC3 FGFR1 TMLHE OAZ2 TAPT1 IFT88 UBE2E3 ZCWPW1 CMKLR1 RHOBTB1 TYW1 FAM91A1 ZNF518A RBBP7 DHX36 VEGFB FAXDC2 NUBPL KCTD20 GANAB DCP1A CEMIP PTK2 SRSF5 BCCIP TMEM236 HRH1 GIGYF2 KCNMB4 AQP11 ZC3H6 ABCA1 POGZ PLAAT3 CST3 CREB1 QTRT2 YBX3 CBR3 HMGN2 IL6ST MED12L P2RY6 LGR4 USP53 NOCT HERC5 APP TYROBP TEC SRP19 THRB CALCB EFHC1 DMD EEF2K NPHP3 TK2 HEATR5A ZSCAN30 RAB11A GNL3 SORBS3 SLC1A4 MCEE FKTN ANKAR ZNF789 TEX10 SMARCAD1 RBM4B CALML4 ZCWPW2 PNPLA7 TUBA1A SETDB1 SMAD4 NIPSNAP3B KLHL24 ASPH SERP1 CGGBP1 SLCO2B1 SAT2 DOCK7 CBR4 PSMA3 ITSN1 MGST3 CLN6 CD209 ITGB3BP VDAC3 ZNF577 RHOQ DUSP1 TPCN1 ZNF862 CD93 MNAT1 CPVL IFT74 COLEC12 IFFO1 DTX4 CYSTM1 CPEB2 CRTAP SCRG1 PAPSS2 ENPP2 FRS2 GDPD1 CCDC66 CRYZL1 SLF2 TRIQK WDFY3 AKAP19 MTMR6 EAF2 ZC2HC1A ARHGAP12 TIMM17A EIF3E ABLIM3 CMSS1 NARS2 SCML1 ME1 NHS DCUN1D5 HNRNPH3 CTDSPL ARL5C SH3RF1 SRA1 MPEG1 HEXIM1 FRMD4B DNM1L NSL1 HTR2B ENO4 DDX18 CRYBG3 NAPG ZYG11B ADAM9 SASH1 DCBLD2 SLC35A1 ANKRD10 MORF4L1 HNRNPK FAM217A EIF3D NCOA7 CTBS ZNF528 CENPP KLHDC2 TRIM13 ZNF322 ITPR2 ZCCHC24 NOTCH2 SH3GLB1 KIDINS220 TCP11L1 ARHGAP5 SNRNP48 NCBP3 SYNC METAP2 PAIP2 PRKRA CRYL1 FGD6 FPGT CLN5 RPL41 GOLPH3 GSTK1 SPATA6 EDA GABRB2 PCNP VPS35 POLR2A PDGFB NCF4 LRRC37A2 EIF2AK4 PLSCR1 ACSL3 KATNAL2 UFSP2 MAMDC2 PSD3 NRP2 WDR41 CAMSAP2 RCOR3 RNPC3 SNX6 IPMK LARP4 JUN DERA FUCA2 ADGRL3 MYO5A SMAD5 LMAN1 TSTD2 ING4 MAP3K8 TIPE2 GIMAP8 SCRN3 MEF2C CEP68 ZNF565 STK32B DSC2 CCDC152 MS4A4A CTSA HNMT BEAN1 ALDH7A1 PPP4R1 PRMT9 NASP RNF150 UBR3 ENOSF1 NDUFV2 ZNF83 MMP24 PID1 RMDN1 FAM20A CACNA2D3 NFE2L2 SCARB2 LRRC28 RNF144B WWP1 BLTP3B RHOU RFC1 ACAT1 TPM1 BROX DCAF12 SLC35D4 PLEK ARF4 TOGARAM1 CAT ASMTL GART RNASEK NPAS3 MMS22L ABCE1 XPA CREBZF ATP1B1 TSPAN4 FCHSD2 RPA2 PRKD3 TSN MTSS1 HSD17B4 PELI2 SPDYE1 NMRK1 GOLGA2 TAX1BP1 RNF217 GCNT1 NDUFB9 PER3 PKD1L3 USP45 LILRB5 RGS18 PIK3C3 CREM CNEP1R1 PPFIBP2 SUN1 C1QC PDS5B CCNI RBPJ CP RBM12B APBA1 KATNBL1 IQCK TXNDC16 ROBO3 PEX1 IRF2BP2 UBE2D3 AFF3 INKA2 IL3RA PTOV1 ENY2 GAB1 PIP5K1B WBP2NL TAF1D POLK PRKN GPR137B TNNI3K RBMS2 MERTK PTEN PTRH2 SEC31A ABI2 PPM1M MSH6 USP54 INTS9 OMD DHRS12 WDR91 REPS2 WDR36 NUP133 RNF13 RNF215 FCGR2A HNRNPDL ARMC2 TBC1D15 ARGLU1 APIP ARL6IP4 HIBADH TACC1 SERPINB6 CYRIA PSMG2 PDE5A GASK1A ARPIN CLCN5 SCAMP1 GPR155 SGMS1 PRDM1 AHCYL1 SCTR ITM2B ANO6 EPS15 TTC33 NDUFB8 BLVRB SESTD1 FBXO9 SDCBP RIN2 BLNK NUP107 OMG RNF135 ADGRG6 MTCP1 LAPTM4A FOXO3 GSN SNX4 LPAR6 LTBR USPL1 MAP3K13 CHID1 SRGAP2B TTC19 MILR1 GLRX ZMYND11 INSL6 ZNF706 TRPM3 OGFRL1 THUMPD2 TMEM50B ZNF331 REEP5 SMIM8 ATXN2 NF1 CREG1 SH3D19 SERF2 FGL2 MFF C5AR1 ZMYM4 UACA SREBF1 SMURF1 DHDDS RPA3 FOS ENSA PGCKA1 PRMT2 RASA1 PPM1D ZZZ3 MARCKS MTURN REV1 MAF PJA2 ARNT CHMP5 COG6 SLC36A4 ANK2 ADAM28 PLXDC1 IER3 SHPRH CD46 OGN SRSF1 MYO7A TCF4 MBNL2 SRGN ZNF302 ZNF7 ANXA4 ZNF841 ABL2 CRTC2 AAMDC EIF2AK2 RDX GFRA2 ACOT9 RARRES1 FBXL4 OSBPL1A CCNYL1 BCLAF3 HDLBP ADAMTSL4 HLA-DMB CCDC200 UHRF2 RAB11FIP2 CLDN7 CREBRF RPL15 GATAD1 SMIM14 AFF4 DNMBP CHPT1 ZRANB3 SNCA ARHGAP9 UQCC1 AKAP6 CSTF3 SUMO1 ACSM4 LRRFIP2 ABCA6 CALCR NR3C1 BAIAP2L1 USO1 TM9SF2 CCNC PIGG OLFML2B PLXNA2 NR4A2 SH2D4A PAXBP1 ANKS1A CD14 AGBL5 GTF2IRD2B METTL21A HLA-DRA EIF1 KIF1B NSUN7 FMO5 LTC4S NSRP1 GCNT7 IGSF21 SRSF2 KRR1 ATG4C TNS1 DMXL1 NRP1 RUFY2 NME9 CMTM6 EIF4A2 TBCK CTDSPL2 CEP95 MLLT10 CREBL2 KLF7 MMS19 CYREN VSIG10 HNRNPR IPO11 SNX2 WLS DAAM1 MDM2 PFDN1 ATF7 UBN2 ZNF433 CHURC1 CD74 GGCX SEMA6A SPDYE5 TNFRSF21 SPATS2L C11orf58 CUL4B CTNNA1 SCN9A ODR4 ADCY2 ZNF280D UQCC5 ZNF362 SLC35F5 CHCT1 ORMDL1 TBCA FARP1 BCAT1 PROS1 TPD52L2 OSBPL9 SLC30A5 SPATA7 MKLN1 ZCCHC4 XRRA1 PRIMPOL C3AR1 SPDYE2 LONRF1 DEPTOR TENT5A PHACTR1 CRIPT MCOLN1 TGFBI NLN FILIP1L TBC1D4 POLA1 KANSL1L EYS UFL1 LTBP2 TNFRSF1A DACH1 MCF2L2 CXCL12 ETNK1 LRP1 RBSN PLB1 RPF2 SYNJ1 CPED1 TAF7 HMBOX1 RGL1 CD163 MAP7 FRMD3 INSYN2B USP40 F13A1 TCHP NUDT13 EFCAB13 PI4K2A ASCC1 LYRM2 DYNC1I2 ERO1B KDSR RAP2A SLC40A1 NOTCH2NLA EVI5 SOCS5 AMZ1 ACOT13 CSGALNACT1 ANKRD40 CDC16 CD28 CLOCK TRPS1 REDIC1 SIN3B WDR73 WNT5B PLEKHG6 NRDE2 PIAS2 CCDC14 NAALADL2 TTC28 KANTR TMX3 NHLRC3 CTSC PDCD1LG2 SERINC1 RNF170 CCDC50 PNPLA2 TRAF3IP2 MITD1 PCDH12 ENTPD6 IDH1 C11orf65 OPHN1 GKAP1 SHMT1 NFIA AHR MCTS1 PIK3C2A XPNPEP3 ZC3H12C RNF175 STRN3 DISP1 FAM185A ESR1 GASK1B NR1D2 TEX14 PRUNE2 NFIC APPL1 TMOD2 GNG10 CLDND1 PUM3 MCMBP ARHGAP8 DNAJC9 CCDC170 COMMD3 FCER1G ARHGAP10 SLC66A2 PALS1 RRAGB ZSCAN26 ZNF519 SRGAP1 FAM149B1 CSDE1 KHDRBS2 DOCK1 DARS1 FAM114A1 FAM13A PTPRB BLVRA SLC35G2 B3GALNT2 LACC1 TMEM39A NAV2 SMC5 ZFP36 LARGE1 SPIN1 CDC42BPB AKAP7 SLC9A9 DNAJC15 MRPS21 DAZAP2 SMS ZFP14 PDXDC1 MSR1 DPYSL2 RCBTB2 TBC1D9 ITGA9 MAT2A NEK3 ARHGAP6 NDFIP1 SLC25A36 TATDN3 ELOC SELENOP PMS1 MS4A7 NUMA1 PMP22
Column: 41467_2025_62964_MOESM10_ESM.xlsx-Macro4-gene

Paper: PMC12375038 (part 11 of 17)
